Gene lists read by software from the paper's tables and supplementary files (Rummagene). Names were converted to human gene symbols, whatever the organism studied; row order is not kept.

Genes (26): CD36, IDH3A, ACOX1, TFAM, PKLR, APOB, FASN, PFKL, SREBF2, SLC2A2, MFN2, PC, MLXIPL, LDLR, TBP, ACACA, TRIB1, MTTP, YWHAZ, TRIB3, PDHA1, GPT, SREBF1, PDK4, PPARGC1A, DGAT2
Column: ijms-24-03875.nxml--Gene_Exon_Boundary

Paper: PMC9965679
